Source: Rummagene, which extracts columns of genes from supplementary tables. Genes are given as human symbols even where the study used another organism, and not in the table's order.

Genes (18): ABCA4, BEST1, CHM, CNGA3, CNGB3, CRB1, EYS, GUCY2D, NR2E3, OPA1, OPN1LW, PRPF31, PRPH2, RHO, RP1L1, RPGR, RS1, USH2A
Column: medgen-37-1-medgen-2024-2059.nxml-Table_1-Gene

Paper: PMC11831236
